Paper: PMC7557009
Gene lists read by software from the paper's tables and supplementary files (Rummagene). Names were converted to human gene symbols, whatever the organism studied; row order is not kept.

Column: 40104_2020_506_MOESM5_ESM.doc-0-Gene_name
Caption: disparate genes by the CFX Connect Real-Time PCR Detection System (Bio-Rad, Hercules, USA). Table S**2**  Additional file 5: Table S2. The validated primers used for RT-PCR
Genes (27): PCNA, CNNM1, CCNE1, STC1, ADAMTS15, C4BPA, RETN, CLEC9A, CCDC33, C1QC, IRF8, CYP19A1, GUCY2C, CDK4, SLC11A1, CYP11A1, S100A9, MCOLN3, KRT7, BMPER, BCL2, BAX, COXFA4L2, TP53, STAR, FSHB, CCND1

Column: 40104_2020_506_MOESM7_ESM.xls-Sheet1-Unnamed_12
Caption: specified criterion of |log2FoldChange| > 1 and P-values < 0.05 were centralised. We identified 1**4**  Additional file 7: Table S4. The up- and down-regulated genes in the miR-101-3p mimics VS negetive control (NC) groups
Genes (97): KCP, FAR2, GIPC2, CD93, UNC80, ABHD1, ADM2, TNFSF8, C7, SLC8A3, GUCY2C, TBC1D10C, EGFLAM, GZMA, CLEC4D, TYROBP, TMEM61, BMPER, SHISAL2A, MAGEE2, CLDN10, CDH9, CSRP3, EMILIN2, S100A9, RAB42, CLEC9A, ATP6V0D2, SLC12A8, CRLF1, ALOX12B, PSORS1C2, STC1, NFIB, ADAMTS15, CHRND, NRXN2, RIPOR3, KNDC1, GALNT9, S100A8, CD48, MCOLN3, OVOL1, TMEM72, SEZ6, SLC8A2, FHAD1, TESPA1, SLC11A1, C4BPA, RASGEF1A, SLAMF7, TMEM240, CPZ, FSHB, LINGO1, SLC39A5, PDZK1, SCN3B, DNHD1, COXFA4L2, KRT7, IRF8, ADAMTSL1, ERICH3, HSF5, SYTL1, NR4A3, C1QC, LMNTD2, FCRLB, SPATA1, PTGDR, CCDC33, RASGRF1, EDN2, MCOLN2, SLC27A2, RASSF10, DLL1, SLCO2B1, XDH, NEK10, DMKN, CNNM1, CNGA1, RETN, CXCL14, KRT14, COL6A5, B4GALNT4, CSF2, GLRA3, ITGAM, CLDN11, IGSF5
